Paper: PMC12283386
Gene lists read by software from the paper's tables and supplementary files (Rummagene). Names were converted to human gene symbols, whatever the organism studied; row order is not kept.

Column: 41591_2025_3651_MOESM3_ESM.xlsx-S1_Differential_genes-Table_S1_Differential_genes_from_nasal_brushing_RNA-seq
Genes (1656): A4GALT, AADAC, AAGAB, ABCA5, ABCB7, ABCC1, ABCC3, ABHD15, ABHD17C, ABHD18, ABRAXAS2, ABTB2, ACADM, ACER2, ACKR2, ACOT8, ACOT9, ACP5, ACP6, ACSL1, ACSL3, ACSM3, ACTR10, ACVR1, ADAM28, ADAM8, ADAMTS9, ADARB1, ADGRE1, ADGRG5, ADH5, ADI1, ADIPOR2, ADNP, ADORA2B, ADORA3, ADRA2A, ADSL, ADSS2, AFMID, AGFG1, AGO3, AGPS, AGR2, AGR3, AHCYL2, AHSA1, AIDA, AIP, AK2, AK4, AK6, AKAP12, AKAP9, ALDH1L2, ALG11, ALG14, ALG2, ALG8, ALOX15, ALOX15B, ALS2, ALYREF, AMIGO2, AMMECR1, AMN, AMOT, ANAPC4, ANG, ANKRD33B, ANKRD37, ANO1, ANO7, ANXA1, ANXA3, ANXA4, ANXA5, ANXA8, ANXA8L1, AOC1, AP1S2, APBA3, APCDD1, APELA, APEX2, APIP, APMAP, APOOL, APTX, AQP9, ARAF, AREG, ARF4, ARFGAP3, ARFGEF1, ARG2, ARHGAP40, ARHGEF6, ARL1, ARL4C, ARL6IP1, ARPC5L, ARPP19, ARSB, ASB2, ASCC3, ASH2L, ASXL2, ATE1, ATF3, ATG16L1, ATL2, ATL3, ATP10D, ATP11B, ATP12A, ATP13A5, ATP2A3, ATP2C1, ATP5F1E, ATP5MC3, ATP5ME, ATP5MF, ATP5MK, ATP5PF, ATP5PO, ATP6AP2, ATP6V0B, ATP6V1D, ATP8B1, ATPAF1, AUP1, AURKA, B3GALT5, B3GNT6, B4GALT2, BACE2, BAD, BAG2, BBS10, BCAP29, BCAT1, BCL11A, BCL2L15, BCL7C, BDH1, BDH2, BDNF, BEX3, BEX5, BIK, BLOC1S6, BLTP2, BLVRB, BNIP3, BPIFB1, BPNT1, BRI3BP, BRK1, BTAF1, BTBD8, BTG2, BUB3, BUD31, C11orf24, C11orf58, C12orf57, C14orf119, C1D, C1GALT1C1, C1orf162, C1orf74, C4orf33, C6orf120, CA2, CACNB4, CACNG8, CACYBP, CALCRL, CALD1, CALM2, CALU, CAMK1, CAMK2D, CAMTA1, CANX, CAPN13, CAPN14, CASP5, CASQ2, CASS4, CAT, CCDC125, CCDC169, CCDC82, CCDC90B, CCK, CCL17, CCL18, CCL2, CCL23, CCL24, CCL26, CCL28, CCL3, CCL3L3, CCL4, CCL4L2, CCN1, CCNA2, CCNC, CCND2, CCR3, CCT8, CD101, CD1C, CD200R1, CD209, CD300LB, CD300LF, CD36, CD44, CD52, CD63, CD69, CD9, CDC26, CDC42EP5, CDH26, CDH3, CDK6, CDKAL1, CDR2, CEACAM1, CEACAM21, CEBPE, CEBPG, CENPX, CEP192, CEP72, CEP85L, CEPT1, CERS2, CERS4, CERS5, CERS6, CERT1, CFAP20, CFAP68, CFDP1, CFI, CFTR, CHAD, CHD7, CHORDC1, CHPF, CHST6, CIAO2A, CISD2, CISH, CITED2, CKAP4, CLASP1, CLASP2, CLC, CLCA1, CLCA2, CLCN3, CLDN10, CLDN22, CLEC10A, CLEC4E, CLIC4, CLIC5, CLIP2, CLN3, CLN5, CLTA, CMTM8, CMYA5, CNKSR2, CNOT2, CNOT7, CNOT8, CNPY2, CNR2, CNST, COA5, COA8, COCH, COG5, COG6, COG8, COL6A1, COLEC12, COMMD1, COMMD10, COMMD3, COMMD6, COMT, COPA, COPB1, COPS2, COPS4, COPS5, COPS7A, COPS8, COPS9, COPZ1, COQ5, CORO1A, CORO1B, COX17, COX6B1, COX7A1, COX7A2, COX7B, COX7C, COX8A, COXFA4, CPA3, CPE, CPEB3, CPNE3, CPSF3, CPSF6, CPT1A, CRAT, CRBN, CREB3L4, CREBL2, CRELD1, CRIM1, CRLS1, CSF1, CSF2RB, CSF3R, CSNK1G3, CST1, CST2, CST3, CST4, CSTA, CSTF1, CTHRC1, CTNS, CTSC, CUL1, CUL4B, CUL5, CWC27, CXCL14, CXCL17, CXCR1, CXCR2, CXCR4, CYB561D2, CYB5R1, CYB5R2, CYCS, CYP2J2, CYP4F3, CYSLTR2, CYTIP, DACH1, DAD1, DAGLB, DBF4, DBNDD2, DCAF10, DCK, DCPH1, DCXR, DDX50, DEDD2, DEFB1, DEFB4A, DEFB4B, DEGS1, DENND11, DENND4A, DENND4C, DEPP1, DESI2, DFFA, DHPS, DHRS7, DHRS9, DHRSX, DHX15, DHX29, DHX35, DHX40, DHX9, DIRAS1, DKK4, DLD, DLG1, DLST, DMTF1, DNAJC1, DNAJC10, DNAJC12, DNAJC15, DNAJC18, DNAJC19, DNAJC3, DNASE1L3, DOCK10, DOK1, DONSON, DPM1, DPM3, DPP4, DPYSL3, DQX1, DR1, DRAM2, DSC2, DSE, DUSP16, DYNC1I2, DYNLT3, EAF2, ECD, ECH1, ECT2, EDIL3, EDN1, EEF1E1, EFCAB13, EFL1, EGFL6, EGR2, EGR3, EI24, EIF2AK3, EIF3H, EIF4G2, ELAPOR1, ELMOD2, ELOVL5, ELOVL7, ELP3, ELP5, EMB, EMC2, EMC3, EMG1, EML4, ENPP4, ENTPD3, ENTPD5, ENTPD6, ENTPD7, EPC1, EPCAM, EPHA4, EPRS1, EREG, ERGIC2, ERI1, ERLEC1, ERLIN1, ERMN, ERO1B, ERP44, ESYT1, ETNK1, EXOC6, EXT2, EYA4, F13A1, FAM110C, FAM151A, FAM162A, FAM177A1, FAM177B, FAM20A, FAM3C, FAM91A1, FAN1, FAR2, FASTKD1, FBN2, FBP1, FBXO11, FBXO25, FBXO28, FBXO43, FBXO7, FCER2, FCGBP, FCGR3A, FCGR3B, FDX1, FERMT2, FETUB, FFAR2, FFAR3, FGD6, FGF13, FHL3, FICD, FIG4, FIP1L1, FKBP11, FKBP14, FKBP4, FLVCR1, FLYWCH2, FMOD, FNDC3A, FOLH1, FOSL1, FOXA3, FOXN2, FPGT, FPR2, FRAT1, FRK, FRRS1, FSAF1, FUNDC2, FUT3, FUT8, FXYD1, FZD3, FZD6, G3BP1, G3BP2, GABPB1, GABRB2, GADD45B, GADD45G, GALK1, GALK2, GALNT1, GALNT10, GALNT12, GALNT18, GALNT3, GALNT4, GALNT6, GALNT7, GAPT, GATA1, GATC, GBP5, GCNT3, GCNT4, GDI2, GDNF, GET3, GFI1B, GFPT1, GGA2, GGH, GHITM, GINM1, GJA1, GJB1, GJB3, GJB4, GJB5, GLCCI1, GLO1, GLRX2, GLRX3, GLUL, GLYR1, GMPPA, GNA15, GNE, GNG11, GNPNAT1, GNPTAB, GOLGA8N, GOLIM4, GOLT1B, GON7, GOT1, GOT2, GPAA1, GPD1L, GPN1, GPR132, GPR160, GPR180, GPR183, GPR34, GPR42, GPR82, GPX8, GRK3, GSDMC, GSKIP, GSN, GSTM3, GTF2A2, GTF2B, GTF2E2, GTF3A, GTF3C6, GXYLT1, H2AC11, H2AC4, H2BC13, H3C3, H4C11, HACD2, HACL2, HAS2, HAS3, HAT1, HBEGF, HCCS, HDAC1, HDC, HDX, HENMT1, HES4, HEXB, HHAT, HID1, HIGD1A, HINT1, HIPK1, HK2, HK3, HMCN1, HMG20A, HMG20B, HMGB3, HMGCL, HMGXB4, HNRNPDL, HOOK3, HPCAL1, HPGD, HRH4, HS3ST1, HS3ST4, HSD17B13, HSP90AA1, HSP90AB1, HSPA8, HTR3B, HUS1, HYAL1, HYCC1, HYOU1, IAH1, ICA1, ICAM2, ICE1, IER3IP1, IER5, IFT20, IFT25, IGBP1, IKZF1, IL10RA, IL17RB, IL17RD, IL18R1, IL1A, IL1R1, IL20RB, IL2RA, IL33R, IL3RA, ILK, INAFM2, INO80C, INPP1, INTS4, INTS6, IRF1, IRF4, IRF6, ISCA1, ISOC2, ITFG1, ITGA10, ITGA6, ITGAM, ITGAV, ITLN1, ITPR2, ITPRIP, JPH1, JPT1, JTB, KAZALD1, KCNH2, KCNJ16, KCNK6, KCTD14, KCTD9, KDELR1, KDELR2, KDELR3, KIAA1958, KIF16B, KIF21B, KIFBP, KITLG, KLF6, KLHL12, KLHL6, KLHL9, KPNA3, KRCC1, KRT16, KRT23, KRT78, KTN1, KYAT1, LACC1, LAIR1, LAMA3, LAMTOR1, LAMTOR2, LAMTOR5, LARP1B, LARP7, LBH, LCORL, LDAH, LEMD3, LENG9, LEO1, LFNG, LGALS12, LGALS7, LGALS7B, LGR6, LHFPL6, LHFPL7, LILRB3, LIMS4, LIN37, LIN7C, LINS1, LIPH, LMAN1, LMBRD2, LNPK, LOXL3, LOXL4, LPAR1, LPL, LRCH3, LRP3, LRPPRC, LRRC17, LRRC31, LRRC8A, LRRC8B, LRRC8D, LSM1, LSR, LTN1, LUZP1, LYL1, LYLDT1, LYPLA1, LYSET, LYSMD3, LYZ, LZIC, MACO1, MAGED1, MAGED2, MAGED4B, MAGOH, MAGT1, MAL2, MALT1, MAN2A1, MAOA, MAP2K6, MAP4K5, MAPK6, MBNL2, MCCC2, MCPH1, MCTS1, MDFI, MDH1, ME2, MED4, MED8, MET, METTL25, METTL9, MFSD1, MFSD12, MGAT2, MGST2, MIA2, MICOS10, MICOS13, MIEN1, MINDY2, MINPP1, MLEC, MLLT3, MLX, MMADHC, MMGT1, MMP12, MMP19, MOB4, MOCS1, MOCS3, MORF4L1, MPC1, MPDU1, MPI, MRC1, MRPL1, MRPL13, MRPL19, MRPL32, MRPL41, MRPL48, MRPL51, MRPL52, MRPL53, MRPL57, MRPL58, MRPS30, MRPS33, MRS2, MSANTD3, MSH3, MSRB3, MT1X, MTERF1, MTM1, MTMR1, MTMR12, MTMR9, MTO1, MTRFR, MUC2, MUC5B, MUCL3, MXRA7, MYDGF, MYL6, MYL9, MYO1C, MYO9A, MZT2B, NAB2, NACAD, NAGA, NAIF1, NAPEPLD, NAPG, NAXD, NBDY, NCBP1, NCBP2, NCEH1, NCF1, NCK1, NDFIP2, NDUFA1, NDUFA13, NDUFA2, NDUFA3, NDUFA6, NDUFA7, NDUFA9, NDUFB11, NDUFB2, NDUFB3, NDUFS4, NDUFS5, NEDD4, NEK6, NEK9, NFIL3, NFU1, NFX1, NGLY1, NGRN, NHLRC3, NIPA2, NIPAL2, NKIRAS1, NME2, NME4, NMRK1, NOL11, NOP56, NOS2, NPAT, NPDC1, NR4A1, NR4A3, NRP2, NRXN3, NSMCE1, NT5DC2, NT5DC3, NTAN1, NTN4, NTRK2, NTS, NUDT12, NUDT2, NUDT3, NUDT9, NUP160, NUP205, OAT, OCIAD1, OLFM2, OLR1, OMA1, ORAI3, ORMDL1, OSGEP, OST4, OSTC, OXER1, P2RX1, P2RX4, P2RX5, P2RY1, P2RY14, P2RY8, P4HA1, PABPC4, PAFAH2, PAGR1, PAICS, PAIP1, PAK1IP1, PANK3, PAPSS1, PAPSS2, PARK7, PARM1, PBRM1, PBX3, PCDHAC1, PCDHAC2, PCSK6, PCTP, PCYOX1, PDCD6IP, PDCL, PDCL3, PDE3B, PDE4D, PDE8B, PDHB, PDIA4, PDIA5, PDK4, PDLIM4, PEX11B, PEX13, PEX2, PFKFB3, PGAM1, PGM1, PGM2, PGM3, PHETA1, PHF11, PHF14, PHF6, PHLDB2, PHTF1, PHTF2, PHYH, PIGA, PIGM, PIGP, PIGU, PIK3R6, PIM1, PIP4K2A, PIR, PKIA, PLAAT5, PLAUR, PLCB4, PLCL2, PLEKHA2, PLEKHJ1, PLIN2, PLOD1, PLOD2, PLP2, PLPBP, PLPP1, PLRG1, PLS1, PLXNA4, PMP22, PMS1, PNCK, PNKD, POC1B, POFUT4, POLE4, POLK, POLR1F, POLR2F, POLR2K, POLR3GL, POLR3K, PON3, POSTN, PPCS, PPIA, PPIC, PPID, PPIL1, PPM1K, PPM1L, PPME1, PPP1R14A, PPP1R16B, PPP1R1A, PPP1R3C, PPP2R2A, PPP3CB, PPP6C, PPP6R3, PRB1, PRB2, PRDX3, PRDX4, PREB, PRELID2, PRELID3B, PREPL, PRIM2, PRKACB, PRKAG1, PRKCI, PRKX, PROCR, PRPS1, PRR15, PRRC1, PRRG4, PRSS33, PRXL2C, PSMA2, PSMA5, PSMA6, PSMB6, PSMC6, PTAR1, PTBP2, PTCHD4, PTDSS1, PTGDR2, PTGR1, PTGS2, PTHLH, PTP4A1, PTPDC1, PTPN1, PTPN11, PTPN22, PTPN4, PTPN7, PTS, PUM3, PXDN, PXK, PXYLP1, PYCR1, PYM1, PYROXD1, QSER1, RAB11FIP1, RAB33A, RAB38, RAB3D, RAB3GAP1, RAB3IP, RAB44, RABAC1, RABEP1, RABGGTB, RAET1G, RAET1L, RAI14, RAMAC, RAMP1, RANBP2, RASA2, RASAL3, RASEF, RASSF6, RASSF9, RAVER1, RB1CC1, RBBP4, RBIS, RBM34, RBX1, RCBTB1, RCHY1, RCN2, RDH11, RDH14, RDX, REP15, RETREG3, REV1, REXO2, RFC1, RFLNB, RFX5, RGCC, RGS1, RGS7BP, RHOB, RHOD, RHOH, RIMKLA, RIOX2, RNASE2, RNASE4, RNASEH2C, RNF11, RNF121, RNF122, RNF144A, RNF146, RNF168, RNF19B, RNF34, RNF39, RNGTT, RNPEP, RO60, ROCK2, ROGDI, RP1L1, RPA3, RPAP2, RPE, RPF1, RPF2, RPL22, RPL26L1, RPL29, RPL36AL, RPN1, RPRD2, RRAGD, RRAS, RRAS2, RSL24D1, RTKN, RTKN2, RTN4R, RUFY3, RUNDC3A, RUNX3, S100A2, S100A9, S100P, S1PR1, SACK1D, SAE1, SAMD12, SAMSN1, SAPCD2, SARNP, SAYSD1, SBDS, SC5D, SCAMP1, SCCPDH, SCFD1, SCIN, SCOC, SCP2, SDC2, SDCCAG8, SDHB, SDHC, SDHD, SDR16C5, SEC11C, SEC61A1, SEC61B, SEC61G, SEC62, SELE, SELENOF, SELENOH, SELENOM, SELENOP, SELENOS, SELENOT, SELENOW, SEMA5A, SEMA7A, SEPTIN7, SERBP1, SERHL2, SERINC5, SERP1, SERPINB10, SERPINB11, SERPINB13, SERPINB2, SERPINB3, SERPINB4, SERPINB6, SERPINF1, SERPINF2, SERTAD2, SERTAD4, SETD7, SETDB2, SF3A3, SF3B6, SFRP1, SFXN1, SGMS2, SGPP1, SH2D1B, SH3TC2, SHROOM3, SIAH2, SIGLEC12, SIGLEC8, SIRAL1, SIRT2, SIX1, SKI, SKIC3, SLBP, SLC10A7, SLC11A1, SLC12A2, SLC13A2, SLC16A10, SLC16A14, SLC16A9, SLC17A5, SLC18A2, SLC1A4, SLC1A5, SLC20A2, SLC22A16, SLC22A23, SLC24A3, SLC25A11, SLC25A13, SLC25A24, SLC25A32, SLC25A37, SLC25A40, SLC26A2, SLC26A4, SLC27A2, SLC29A1, SLC29A4, SLC2A10, SLC2A12, SLC30A1, SLC30A4, SLC30A5, SLC30A7, SLC31A1, SLC33A1, SLC35A3, SLC35A5, SLC35B3, SLC35D1, SLC36A4, SLC38A1, SLC38A9, SLC39A10, SLC39A11, SLC39A14, SLC39A6, SLC39A8, SLC41A2, SLC44A1, SLC44A4, SLC50A1, SLC51B, SLC5A5, SLC5A8, SLC61A1, SLC6A14, SLC6A8, SLC75A1, SLC7A1, SLC7A4, SLC7A5, SLC7A8, SLC9A3, SLC9A9, SLC9B2, SLC9D1, SLCO3A1, SLCO4C1, SLFN13, SLIRP, SLITRK6, SLK, SLPI, SMAD1, SMAD7, SMARCA5, SMARCAD1, SMC3, SMIM14, SMIM20, SMIM22, SMIM3, SMIM30, SMOC2, SMPDL3A, SMPDL3B, SNAI1, SNAPC3, SNCA, SNRPA1, SNRPB2, SNX12, SNX14, SNX25, SNX4, SNX5, SNX9, SOCS1, SOCS2, SOD1, SOD2, SOX2, SOX21, SOX9, SP4, SP6, SPAG4, SPATA32, SPATS2, SPDEF, SPINK5, SPINT2, SPNS3, SPOUT1, SPR, SPRR2A, SPRR2E, SPTLC2, SRARP, SRBD1, SREK1IP1, SRGN, SRI, SRP19, SRSF10, SSR1, SSR3, SSR4, ST18, ST3GAL1, ST3GAL4, ST6GAL1, ST6GALNAC1, ST8SIA6, STAG1, STAMBPL1, STARD10, STARD4, STN1, STOM, STOML2, STT3A, STX12, STX8, STXBP5, STYXL1, SUB1, SUCLG1, SUCNR1, SUCO, SULT1B1, SURF4, SUSD1, SUSD2, SVIP, SWT1, SYNE1, SYP, SYPL1, SYS1, TADA3, TAF13, TAMALIN, TASOR, TBC1D12, TBC1D8B, TBC1D9, TBXAS1, TCEAL9, TCF12, TCF4, TCHH, TCN1, TEC, TENT5B, TERF2IP, TEX2, TFF1, TFF3, TGFA, TGM2, THAP1, THAP12, THAP3, THBS1, THOC2, THRB, TIMM17A, TIMM23, TIMM9, TIMP1, TK2, TLCD3B, TLCD4, TLK1, TM2D1, TM6SF1, TM9SF3, TMED2, TMED5, TMED7, TMED9, TMEM117, TMEM125, TMEM141, TMEM14B, TMEM14C, TMEM156, TMEM160, TMEM167A, TMEM170A, TMEM170B, TMEM181, TMEM184C, TMEM192, TMEM200A, TMEM208, TMEM230, TMEM245, TMEM256, TMEM258, TMEM273, TMEM38B, TMEM39A, TMEM44, TMEM45A, TMEM50A, TMEM50B, TMEM52B, TMEM62, TMEM69, TMEM70, TMEM87A, TMEM87B, TMEM9B, TMIGD3, TMPO, TMTC3, TNC, TNFAIP1, TNFAIP2, TNFRSF10C, TNFRSF12A, TNFSF13B, TNIK, TNKS2, TNNC1, TNNT1, TNPO1, TNPO3, TOM1L1, TOMM6, TOR1A, TP53RK, TP63, TPST1, TRADD, TRAPPC12, TRAPPC4, TREM1, TREML2, TRIM27, TRIM47, TRIM7, TRIP11, TRNP1, TRPM6, TRPV4, TRPV6, TSLIG1, TSLIG3A, TSPAN13, TSPAN18, TSPAN3, TSPAN8, TTC14, TTC17, TTC3, TTC39B, TTPA, TUT4, TVP23B, TXNDC15, TXNDC16, TXNDC5, TXNDC9, TXNL1, UBASH3B, UBE2F, UBE2N, UBE2Q2, UBE3A, UBR5, UCP2, UGCG, UGGT2, UGP2, UHMK1, ULBP2, UPK1B, UPP1, UQCR10, UQCR11, UQCRB, UQCRC2, UQCRFS1, UQCRH, USP12, USP16, USP33, USP46, USP47, USP48, USP54, UST, UTP14C, UTP20, VAMP5, VAMP8, VAT1, VEZT, VIPAS39, VKORC1, VKORC1L1, VLDLR, VNN2, VOPP1, VPS35, VPS36, VSIG1, VSIG2, VSTM1, VTCN1, VTI1B, VWA1, VWF, WAC, WARS2, WASHC5, WBP1L, WBP4, WDR33, WDR41, WDR47, WDR53, WDR5B, WDR83OS, WDSUB1, WIPI1, WNT5A, WWP1, WWTR1, XBP1, XKR8, XPNPEP1, XPO4, YIF1B, YIPF1, ZBTB10, ZBTB41, ZBTB49, ZC3H8, ZCCHC17, ZDHHC16, ZDHHC2, ZDHHC20, ZDHHC21, ZDHHC5, ZDHHC6, ZDHHC7, ZFAND2A, ZFP14, ZFR, ZMAT4, ZMYM6, ZNF124, ZNF138, ZNF146, ZNF181, ZNF211, ZNF281, ZNF32, ZNF320, ZNF34, ZNF398, ZNF410, ZNF432, ZNF436, ZNF44, ZNF441, ZNF451, ZNF467, ZNF511, ZNF518A, ZNF556, ZNF559, ZNF565, ZNF585B, ZNF587, ZNF611, ZNF624, ZNF644, ZNF654, ZNF706, ZNF75D, ZNF765, ZNF780A

Column: 41591_2025_3651_MOESM7_ESM.xlsx-Fig_3a-Gene_individual_ID_time
Genes (25): CCL26, CCL3, CCL4, CCR3, CD300LB, CEBPE, CLC, CLCA1, CST1, CYSLTR2, DACH1, F13A1, FETUB, FFAR3, HRH4, IL33R, IL3RA, ITLN1, LGALS12, POSTN, PRSS33, RAB44, RNASE2, S1PR1, VSTM1
